Source: Rummagene, which extracts columns of genes from supplementary tables. Genes are given as human symbols even where the study used another organism, and not in the table's order.

Genes (41): ALDH3A2 BLOC1S2 CXXC4 GEN1 GPC1 HINT1 IDNK KEL KIF12 KIF1C LATS2 LCK MAP3K8 MAP4K5 MCM3 MICU1 MTF2 MUSK NCKAP1L NEK3 NRK NUCLEOLIN PBX4 RIPK1 RXRG SETX SLC35A2 SLC48A1 SOX6 SPATA13 SRC TBX4 TBX5 TRPT1 TSHZ1 WASF3 ZBTB18 ZBTB8A ZMYND8 ZNF667 ZNF81
Column: 12864_2024_10508_MOESM4_ESM.xlsx-Sheet1-Unnamed_593

Genes (41): APOA2 BRSK1 CXXC5 GGTA1 GPD2 HIPK1 IFI44 KHNYN KIF13A KIF20A LCLAT1 LIMK1 MAP3K9 MAPK1 MCM4 MID1 MTOR MYH1 NCOA1 NCS1 NEK5 NSF PBXIP1 RIPK2 SALL1 SIM1 SLC35A3 SLC4A1 SOX7 SPDYA SRGAP1 TBX5 TCF12 TRRAP TSHZ3 WDR1 ZBTB2 ZC3H8 ZNF276 ZNF668 ZNF84
Column: 12864_2024_10508_MOESM4_ESM.xlsx-Sheet1-Unnamed_594

Genes (41): ASCL4 CAPG CYB561 GHSR GPHN HIPK2 IFI44L KIAA0753 KIF13B KIF20B LCMT1 LONP2 MAP4K2 MAPK10 MCM6 MID2 MUS81 MYH11 NCOR1 NDP NEK6 NT5C2 PCBP1 RND1 SALL2 SIM2 SLC35A5 SLC4A10 SOX9 SPINK1 SRGAP2 TCF12 TCF15 TTBK1 TWIST2 WDR12 ZBTB26 ZEB1 ZNF318 ZNF683 ZSCAN20
Column: 12864_2024_10508_MOESM4_ESM.xlsx-Sheet1-Unnamed_595

Genes (42): ATF2 CAPZA3 CYB5A GIT1 GSN HIPK3 IFIH1 KIF12 KIF14 KIF21A LFNG LONRF1 MADD MAP4K3 MAPK15 MCM8 MIF MXD1 MYH14 NCOR2 NEDD4 NEK7 NOAZFP NTRK1 PCBP3 RNF135 SALL3 SIRT1 SLC35B3 SLC4A3 SP2 SPINK2 STAP1 TCF15 TCF21 TTBK2 UBP1 WHAMM ZBTB3 ZFAT ZNF704 ZSCAN29
Column: 12864_2024_10508_MOESM4_ESM.xlsx-Sheet1-Unnamed_596

Genes (42): ATF2 ATOH7 CYBRD1 DNAI7 GIT2 GSS HK1 IFT27 KIF13A KIF16B KIF21B LIAS LONRF2 MAP2K1 MAP4K4 MAPK3 MCM9 MIGA1 MXD4 MYH15 NCSTN NEDD4L NEK8 NTRK2 PDX1 RNF41 SATB1 SIX1 SLC35B4 SLC4A5 SP3 SPINK5 STC1 TCF21 TCF23 TTK USF3 WRN ZBTB33 ZFHX2 ZNF346 ZNF711
Column: 12864_2024_10508_MOESM4_ESM.xlsx-Sheet1-Unnamed_597

Genes (42): ATOH7 BAX CCDC61 CYGB GLCE GTF2B HK2 IGF1R KIF13B KIF18A KIF2A LMTK2 LONRF3 MAP3K12 MAP4K5 MAPK4 MCMDC2 MIGA2 MXI1 MYH2 NDRG1 NEK9 NENF NTRK3 PEX14 RNF43 SATB2 SIX2 SLC35C1 SLC4A7 SP4 SPINT1 STC2 TCF23 TCF3 TWF1 VAX1 XIRP2 ZBTB34 ZFHX3 ZNF385A ZNF713
Column: 12864_2024_10508_MOESM4_ESM.xlsx-Sheet1-Unnamed_598

Genes (42): BCL6B BOK CCDC88A CYLD GLDC GTF2H2 HNRNPU IGHMBP2 KIF14 KIF18B KIF2B LNX1 LOXL1 MAP3K5 MAPK1 MAPK6 MELK MIPOL1 MYB MYH7 NEDD4 NET1 NIM1K NUAK1 PGR RPGRIP1L SETX SIX3 SLC35H1 SLC4A8 SP5 SPINT2 STK11 TCF3 TCF4 TXK VAX2 XPC ZBTB37 ZFHX4 ZNF385B ZNF75D
Column: 12864_2024_10508_MOESM4_ESM.xlsx-Sheet1-Unnamed_599

Genes (42): BUD23 CALCOCO1 CCSAP CYP11A1 GLI1 GTF2H3 HOXB13 IKBKB KIF16B KIF19 KIF2C LNX2 LOXL3 MAP3K6 MAPK10 MAPK7 MERTK MIS18A MYBBP1A MYH7B NEDD8 NF1 NLK NUAK2 PHACTR4 RSPO1 SFMBT2 SIX4 SLC35D2 SLC50A1 SP6 SPOCK1 STRADA TCF4 TCF7L1 TYK2 VDR XRCC6 ZBTB38 ZFP1 ZNF385C ZNF764
Column: 12864_2024_10508_MOESM4_ESM.xlsx-Sheet1-Unnamed_600

Genes (41): CANT1 CC2D1A CCT5 CYP1A1 GLI2 GTPBP10 HPRT1 IKBKE KIF18A KIF1B KIF3A LOXL4 MAP4K1 MAPK15 MAPK8 MET MITD1 MYBL1 MYH9 NEDD9 NGEF NME1 NUBP1 PHB1 RSPO2 SIM1 SIX6 SLC35F1 SLC51A SP7 SPRED1 STRADB TCF7L1 TCF7L2 TYRO3 VEZF1 YBX3 ZBTB43 ZFP14 ZNF385D ZNF770
Column: 12864_2024_10508_MOESM4_ESM.xlsx-Sheet1-Unnamed_601

Genes (41): CCDC88A CDH1 CDX2 CYP24A1 GLI3 GTPBP8 HACL2 HSD11B1 KIF18B KIF1C KIF3B LRRC30 MAPK12 MAPK3 MAPK9 MFHAS1 MIXL1 MYBL2 MYLK NEFH NGF NME2 NUBPL PHF2 RSPO3 SIM2 SKIL SLC35F2 SLC52A3 SP9 SPRY2 STX4 TCF7L2 TCFL5 UAP1 VSX2 YTHDF3 ZBTB46 ZFP37 ZNF622 ZNF771
Column: 12864_2024_10508_MOESM4_ESM.xlsx-Sheet1-Unnamed_602

Genes (41): CDK5R1 CEBPE CENPT CYP26A1 GLIS3 GTSF1L HSD17B1 INO80 KIF19 KIF20A KIF3C LRRC39 MAPK14 MAPK4 MAPKAPK2 MFN1 MKLN1 MYC MYLK2 NEK2 NME4 NODAL NVL PHF8 RTN4R SIRT1 SKOR1 SLC35F4 SLC5A12 SPDEF SPRY4 STXBP5 TCFL5 TEAD1 UCK1 WIZ ZBTB47 ZC3H12A ZFP62 ZNF638 ZNF782
Column: 12864_2024_10508_MOESM4_ESM.xlsx-Sheet1-Unnamed_603

Genes (41): CDK5R2 CEP131 CREB3 CYP27A1 GLRA1 GUCA1B HSPA5 INSR KIF1B KIF20B KIF4A LRRC40 MAPK6 MAPKAPK5 MARK1 MFN2 MLX MYCN MYLK4 NEK6 NME6 NPM1 OAS2 PHOX2B RTP1 SIX1 SKOR2 SLC35F6 SLC5A2 SPI1 SRC STXBP5L TEAD1 TEAD4 UCK2 WT1 ZBTB49 ZFAND1 ZFP92 ZNF79 ZPR1
Column: 12864_2024_10508_MOESM4_ESM.xlsx-Sheet1-Unnamed_604

Genes (40): CEP57 CIB2 CREB3L4 GLRA2 GYG1 HSPA8 INSRR KIF1C KIF21A KIF5A LRRIQ4 MAPK7 MARK2 MINK1 MLYCD MMD MYEF2 MYO10 NEK9 NME7 NPPA OBSCN PIAS1 RTP2 SIX2 SLC36A1 SLC5A3 SMAD1 SPIC SRGAP1 SUZ12 TEAD4 TFAP2A UGP2 YY1 ZBTB5 ZHX1 ZNF185 ZNF792 ZSWIM1
Column: 12864_2024_10508_MOESM4_ESM.xlsx-Sheet1-Unnamed_605

Genes (41): CEP57L1 COMMD1 E2F1 GLRA3 HABP2 HSPA9 IPPK KIF20A KIF21B KIF5B LONP2 LRRK1 MAPK8 MARK4 MKKS MMACHC MVK MYF5 MYO16 NELL1 NMNAT1 NPRL3 OLA1 PIAS2 RTP4 SIX3 SLC36A2 SLC5A5 SMAD2 SREBF2 SRGAP2 SYDE1 TFAP2A TFAP2B UHMK1 ZBTB11 ZBTB6 ZHX2 ZNF622 ZNF81 ZSWIM2
Column: 12864_2024_10508_MOESM4_ESM.xlsx-Sheet1-Unnamed_606

Genes (40): CFL1 COQ9 DRC11 E2F8 HACL1 HSPE1 KIF20B KIF2A KIF5C LRRK1 LRRK2 MAPK9 MAST1 MKNK1 MME MYO19 MYOD1 NADK2 NELL2 NMNAT3 NPY ORC1 PIAS4 RYK SIX4 SLC36A3 SLC5A6 SMAD3 ST18 STAP1 TAB1 TFAP2B TFAP2C ULK1 ZBTB16 ZBTB7A ZHX3 ZNF827 ZNF84 ZSWIM3
Column: 12864_2024_10508_MOESM4_ESM.xlsx-Sheet1-Unnamed_607

Genes (42): CFL2 CRYM CYP2R1 DRC11L EGR2 GLRB HAGH HSPH1 KIF21A KIF2B KIF6 LRRK2 LRSAM1 MAPKAPK2 MAST2 MKNK2 MMP9 MYO1A MYOG NEK4 NFATC2 NPR1 NR0B2 P2RX1 PIR S1PR1 SIX6 SLC36A4 SLC5A7 SMAD4 STAT1 STK11 TAGAP TFAP2C TFAP2D ULK2 ZBTB18 ZBTB7C ZIC2 ZNHIT6 ZSCAN20 ZSWIM5
Column: 12864_2024_10508_MOESM4_ESM.xlsx-Sheet1-Unnamed_608

Genes (42): ACD CGN CST7 CYP39A1 ELK4 GLRX3 HBB HUNK IQGAP1 KIF21B KIF2C KIF7 LSG1 LTA4H MARK1 MAST3 MLH1 MNS1 MYO1B MYRF NFRKB NPR2 NR3C1 NRBP1 P2RX3 PITX1 S1PR3 SKIL SLC37A1 SLC5A8 SMAD5 STAT3 STRADA TAL1 TFAP2D TFAP2E ULK4 ZBTB2 ZBTB8A ZIC3 ZSCAN29 ZSWIM6
Column: 12864_2024_10508_MOESM4_ESM.xlsx-Sheet1-Unnamed_609

Genes (41): ACHE ATF2 CLU DGCR8 ESRRA GLRX5 HBE1 HYOU1 IQGAP2 KIF2A KIF3A KIFC1 LTF LYN MARK2 MASTL MLKL MORC2 MYO1C MYRFL NGFR NRG1 NRK OXSR1 P2RX4 PITX2 SCG2 SKOR1 SLC37A2 SLC5A9 SMAD6 STAT4 STRADB TANK TFAP2E TFCP2L1 VRK1 ZBTB20 ZC3H8 ZIC5 ZSWIM7
Column: 12864_2024_10508_MOESM4_ESM.xlsx-Sheet1-Unnamed_610

Genes (41): ACTN3 ATOH7 CORO1B DNPH1 FEZF2 GNAL HBQ1 IARS2 IRAK2 KIF2B KIF3B KIT LVRN MAK MARK4 MAT1A MORC2 MPC2 MYO1D MYSM1 NHEJ1 NRG2 NSF P2RX5 PANK2 PKNOX1 SCYL2 SKOR2 SLC37A3 SLC6A1 SMARCA4 STAT5A STX4 TBC1D1 TFCP2L1 TFDP2 VRK2 ZBTB21 ZEB1 ZKSCAN5 ZZEF1
Column: 12864_2024_10508_MOESM4_ESM.xlsx-Sheet1-Unnamed_611

Genes (41): ACTN4 BCL6B CORO6 DR1 FOXA1 GNAS HDAC1 IBSP ITK KIF2C KIF3C KMO LYN MAP2K2 MAST1 MAT2A MRAS MYO1E MYT1L NIN NRG3 NT5C2 P2RX6 PALS1 PASK PKNOX2 SDCBP SLC37A4 SLC6A11 SMAD1 SMARCB1 STAT5B STXBP5 TBC1D12 TFDP2 TFE3 VRK3 ZBTB26 ZFAT ZKSCAN7 ZZZ3
Column: 12864_2024_10508_MOESM4_ESM.xlsx-Sheet1-Unnamed_612

Genes (42): AARS2 ACVR1B BRF2 CYP4V2 DNM2 E2F1 FOXA3 GNPTAB HDAC2 IDE ITM2B KIF3A KIF4A KRAS MAK MAP2K3 MAST2 MCCC1 MRAP2 MSH2 MYO1G NABP1 NIPBL NRG4 NTRK1 P2RX7 PDK1 PLAG1 SEC14L1 SLC38A1 SLC6A12 SMAD2 SMC3 STOX1 STXBP5L TBC1D13 TFE3 TFEB WEE1 ZBTB3 ZFHX2 ZNF140
Column: 12864_2024_10508_MOESM4_ESM.xlsx-Sheet1-Unnamed_613

Genes (42): ACP5 ADM2 CALCOCO1 CYP7A1 DRG1 EFEMP2 FOXC2 GNS HDAC3 IDH1 ITM2C KIF3B KIF5A KSR1 MALT1 MAP2K4 MAST3 MCM2 MRE11 MSH3 MYO1H NACC1 NKAIN1 NRP1 NTRK2 PAICS PHKG1 PLAGL1 SEMA3A SLC38A10 SLC6A13 SMAD3 SMYD3 STOX2 STYX TBC1D15 TFEB TFEC WEE2 ZBTB33 ZFHX3 ZNF146
Column: 12864_2024_10508_MOESM4_ESM.xlsx-Sheet1-Unnamed_614

Genes (41): ADA2 AJUBA CC2D1A DAG1 ELAVL1 EML2 FOXJ2 GPC1 HDAC4 IDH2 ITPK1 KIF5B KSR2 MAP2K2 MAP2K5 MASTL MCM3 MRM3 MSH6 MYO3B NANOG NLK NSD3 NTRK3 PAK2 PI4KA POU1F1 SEMA3C SLC38A11 SLC6A14 SMAD4 SNAI1 SUB1 SUZ12 TBC1D2 TFEC TGIF1 WNK2 ZBTB34 ZFP1 ZNF148
Column: 12864_2024_10508_MOESM4_ESM.xlsx-Sheet1-Unnamed_615

Genes (41): ADH5 APCS CDX2 DAPK1 ENC1 ENDOG FOXK2 GPD2 HDAC5 IDH3G ITPR1 KIF5C KTI12 MAP2K3 MAP2K6 MAT1A MCM4 MSH2 MTG1 MYO5A NBN NOD2 NTF3 NUAK1 PAK3 PI4KB POU2AF1 SEMA3D SLC38A2 SLC6A15 SMAD5 SNAI2 SUZ12 SYDE1 TBC1D22A TGIF1 THAP1 WNK3 ZBTB37 ZFP14 ZNF174
Column: 12864_2024_10508_MOESM4_ESM.xlsx-Sheet1-Unnamed_616

Genes (41): AGBL5 APOA2 CEBPE DAPK2 ESPN FBXO7 FOXS1 GPHN HDAC6 IDNK ITPR2 KIF6 LARS2 MAP2K4 MAP3K1 MAT2A MCM6 MSI1 MTG2 MYO5B NOP14 NTS NUAK2 NUCLEOLIN PAK4 PIK3R6 POU2F1 SEMA3E SLC38A4 SLC6A17 SMAD6 SNAPC3 TAB1 TAF1B TBC1D24 THAP1 THRA WNK4 ZBTB38 ZFP37 ZNF182
Column: 12864_2024_10508_MOESM4_ESM.xlsx-Sheet1-Unnamed_617

Genes (41): ALAD ARPC1A CREB3 DAPK3 FAM110C FCER1G GATA1 GPR119 HDAC7 IFI44 IYD KIF7 LATS2 MAP2K5 MAP3K11 MCCC1 MCM8 MSI2 MTHFD1 MYO5C NCOA1 NOP58 NUBP1 OAZ1 PAK5 PIM1 POU2F3 SEMA3G SLC38A5 SLC6A18 SMARCA4 SOX1 TAF1C TAGAP TBC1D25 THRA THRAP3 XYLB ZBTB46 ZFP62 ZNF189
Column: 12864_2024_10508_MOESM4_ESM.xlsx-Sheet1-Unnamed_618

Genes (41): ANAPC11 ARPC1B CREB3L4 DAPP1 FAM161A FLNA GFI1B GPR12 HDAC8 IFI44L JAK1 KIFC1 LHX4 MAP2K6 MAP3K13 MCM2 MCM9 MSTN MTHFD1L MYO6 NCOA2 NOTCH2 NUBPL OAZ2 PAK6 PKLR POU3F1 SEMA4A SLC38A6 SLC6A19 SMARCB1 SOX10 TAF2 TAL1 TBC1D30 THRAP3 THRB YES1 ZBTB47 ZFP92 ZNF2
Column: 12864_2024_10508_MOESM4_ESM.xlsx-Sheet1-Unnamed_619

Genes (42): APLP1 ARPC3 DARS2 E2F1 FHL3 FLRT3 GMEB1 GRIN2B HDAC9 IFIH1 JAK2 KIT KL LIG1 MAP3K1 MAP3K14 MCM3 MCMDC2 MTHFD1L MTIF2 MYO7A NEFH NOX1 NVL OBSCN PAN3 PKN1 POU3F2 SEMA4B SLC38A8 SLC6A2 SMG1 SOX11 TAF4 TANK TBC1D7 THRB TIPARP ZBTB49 ZCCHC7 ZIC2 ZNF202
Column: 12864_2024_10508_MOESM4_ESM.xlsx-Sheet1-Unnamed_620

Genes (42): ACVR1B APOBEC4 ASPN DBF4 E2F8 FLNA FZD9 GRIN3A HAND1 HELZ IFT27 JAK3 KLB KRAS LIG3 MAP3K11 MAP3K15 MCM4 MELK MTMR2 MTOR MYO7B NEIL1 NOX4 OAS2 OCRL PANK1 PLK1 POU3F3 SEMA4D SLC38A9 SLC6A20 SMG5 SOX12 TAF7 TBC1D1 TBC1D9 TIPARP TLX1 ZBTB5 ZIC3 ZNF217
Column: 12864_2024_10508_MOESM4_ESM.xlsx-Sheet1-Unnamed_621

Genes (42): ADPGK AVIL CH25H DBF4B EGR2 FNTA G6PD GRM7 HELZ2 HES2 IGF1R KATNA1 KLKB1 KSR1 LMTK2 MAP3K13 MAP3K19 MCM6 MERTK MTOR MTPAP MYO9A NEIL2 NPC2 OBSCN OGN PANK3 PLXNA3 POU3F4 SEMA4F SLC39A10 SLC6A3 SMG6 SOX13 TAF9 TBC1D12 TBCK TLX1 TLX2 ZBTB6 ZIC5 ZNF24
Column: 12864_2024_10508_MOESM4_ESM.xlsx-Sheet1-Unnamed_622

Genes (41): AKT2 BOP1 COMMD1 DBH ELK4 GABARAP GCA GSN HENMT1 HES3 IGF2R KATNAL1 KRAS KSR2 MAP3K14 MAP3K2 MCM8 MET MTPAP MUSK MYO9B NEIL3 NPLOC4 OLA1 OPHN1 PANK4 PLXND1 POU4F1 SEMA4G SLC39A11 SLC6A4 SMYD3 SOX14 TAL1 TBC1D13 TCL1A TLX2 TLX3 ZBTB7A ZKSCAN5 ZNF25
Column: 12864_2024_10508_MOESM4_ESM.xlsx-Sheet1-Unnamed_623

Genes (41): BRD2 BRK1 CP DBT ELL3 GIPC1 GPHA2 GSS HEPH HES7 IGHMBP2 KATNAL2 KTI12 KYNU MAP3K15 MAP3K20 MCM9 MFHAS1 MTSS1 MYH1 N4BP2 NEUROD1 NPM1 ORC1 OSGIN2 PAPOLA POMK POU4F2 SEMA5A SLC39A12 SLC6A5 SNAI1 SOX17 TARDBP TBC1D15 TCL1B TLX3 TP63 ZBTB7C ZKSCAN7 ZNF263
Column: 12864_2024_10508_MOESM4_ESM.xlsx-Sheet1-Unnamed_624

Genes (41): BRSK1 CALR CDKN2A CPSF4 CRIPTO DCAKD ESRRA GJA1 GRPEL2 GTF2B HEPHL1 HIF3A IKBKB KCNAB1 LACC1 LAMA1 MAP3K19 MAP3K21 MCMDC2 MFN1 MTUS2 MYH11 NADSYN1 NEUROD2 NPTXR P2RX1 PAPOLG POU4F3 PRKAA1 SEMA5B SLC39A14 SLC6A6 SNAI2 SOX2 TBC1D2 TBL1XR1 TP63 TP73 ZBTB8A ZNF140 ZNF280C
Column: 12864_2024_10508_MOESM4_ESM.xlsx-Sheet1-Unnamed_625

Genes (41): CAMK1 CAPG CPXM1 DCHS2 FEZF2 GMFG GTF2A1 GTF2H2 HERC2 HNF4A IKBKE KCNJ1 LACTB LARS2 MAP3K2 MAP3K3 MELK MFN2 MUL1 MYH14 NARS2 NEUROG1 NR1H2 P2RX3 PACSIN3 PAPSS1 POU6F2 PRKAB1 SEMA6A SLC39A6 SLC6A8 SNAPC1 SOX21 TBC1D22A TBPL1 TEFM TP73 TRIM24 ZC3H8 ZNF146 ZNF280D
Column: 12864_2024_10508_MOESM4_ESM.xlsx-Sheet1-Unnamed_626

Genes (41): CARMIL2 CDK11B CYP17A1 DCLK1 FOXA1 GTF2H3 HACL2 HAND1 HAUS4 HGD HOXA11 KCNJ2 LACTB2 LATS2 MAP3K20 MAP3K4 MERTK MINK1 MVP MYH15 NAV2 NEUROG2 NR2C1 P2RX4 PAK2 PAPSS2 PPARA PRKD2 SEMA6D SLC39A8 SLC7A1 SNAPC3 SOX3 TBC1D24 TBX10 TG TRIM24 TRPS1 ZEB1 ZNF148 ZNF281
Column: 12864_2024_10508_MOESM4_ESM.xlsx-Sheet1-Unnamed_627

Genes (41): CCDC88A CDK17 CYP1A2 DCLK2 FOXA3 GTPBP10 HDGFL3 HES2 HHIP HOXA4 IMPDH1 KCNMB3 LAP3 LAYN MAP3K21 MAP3K7 MET MKKS MYCBP2 MYH2 NAV3 NFATC1 NR3C1 P2RX5 PAPLN PARS2 PPARD PRKD3 SEMA7A SLC3A2 SLC7A10 SOX1 SOX30 TBC1D25 TBX15 TGFA TRPS1 TWIST2 ZFAT ZNF174 ZNF287
Column: 12864_2024_10508_MOESM4_ESM.xlsx-Sheet1-Unnamed_628

Genes (41): CD151 CDK4 CYP27B1 DCLK3 FOXC2 GTPBP8 HES3 HIF1AN HOOK2 HOXA7 INO80 KCNQ1 LARS2 LBP MAP3K3 MAP3K8 MFHAS1 MKNK1 MYH7 MYH9 NAXD NFATC2 NR4A3 P2RX6 PARK7 PBK PPARGC1A PTK2B SERPINE2 SLC40A1 SLC7A11 SOX10 SOX5 TBC1D30 TBX18 TGFB2 TWIST2 UBP1 ZFHX2 ZNF182 ZNF292
Column: 12864_2024_10508_MOESM4_ESM.xlsx-Sheet1-Unnamed_629

Genes (41): CD2BP2 CDK5R1 CYP2E1 DCLRE1A FOXJ2 GTSF1L HES7 HMCN1 HOXB3 HSP90AB1 INSR KDM1A LAS1L LGALS4 MAP3K4 MAP3K9 MFN1 MKNK2 MYH7B MYOD1 NEK1 NFATC3 NR5A1 P2RX7 PARP16 PC PPARGC1B PXK SFRP1 SLC41A1 SLC7A13 SOX11 SOX6 TBC1D7 TBX19 TGFB3 UBP1 UBTF ZFHX3 ZNF189 ZNF317
Column: 12864_2024_10508_MOESM4_ESM.xlsx-Sheet1-Unnamed_630

Genes (41): CDC20 CDKN1A D2HGDH DCST1 FOXK2 GUCA1B HIF3A HMCN2 HOXB7 INSRR KATNB1 KDM1B LCTL LGALS7 MAP3K7 MAP4K2 MFN2 MLH1 MYH9 MYOM1 NEK10 NFATC4 NRIP1 PAICS PARPBP PCCA PRDM1 RAF1 SFRP2 SLC41A2 SLC7A14 SOX12 SOX7 TBC1D9 TBX20 THG1L UBTF UBTFL1 ZFHX4 ZNF2 ZNF33B
Column: 12864_2024_10508_MOESM4_ESM.xlsx-Sheet1-Unnamed_631

Genes (41): CDK5R1 CHKB DCP2 DCTD FOXS1 GYG1 H2BC5 HMGCLL1 HOXC10 IPPK KBTBD13 KDR LDAH LGALS9 MAP3K8 MAP4K3 MINK1 MLKL MYLK MYOM3 NEK11 NFE2 NRP1 PAK2 PARVA PDGFRA PRDM16 RET SH2B2 SLC41A3 SLC7A2 SOX13 SOX9 TBCK TBX21 THPO UBTFL1 USF3 ZFP1 ZNF202 ZNF367
Column: 12864_2024_10508_MOESM4_ESM.xlsx-Sheet1-Unnamed_632

Genes (41): CDKN1A CKMT1A DCTPP1 DNAJC24 DRC11 GATA1 HABP2 HMOX2 HNF4A HOXC13 KCTD6 KIF11 LGALS13 LIG1 MAP3K9 MAP4K4 MKKS MORC2 MYLK2 NAA60 NEK2 NFE2L1 NSF PAK3 PCSK1N PDGFRB PRDM2 RIPK3 SH2B3 SLC43A1 SLC7A3 SOX14 SP2 TBX22 TCL1A TIAM1 USF3 VAX1 ZFP14 ZNF217 ZNF408
Column: 12864_2024_10508_MOESM4_ESM.xlsx-Sheet1-Unnamed_633

Genes (41): CDKN1B CLK3 DDC DOHH DRC11L GFI1B HACL1 HNF4G HOXD11 HSF1 KIF12 KIF15 LGMN LIG3 MAP4K2 MAP4K5 MKNK1 MRAS MYLK4 NAB2 NEK3 NFE2L2 NTRK2 PAK4 PCSK9 PDIK1L PRDM4 RNASEL SH3BP1 SLC43A2 SLC7A4 SOX17 SP3 TBX3 TCL1B TIAM2 VAX1 VAX2 ZFP37 ZNF24 ZNF41
Column: 12864_2024_10508_MOESM4_ESM.xlsx-Sheet1-Unnamed_634

Genes (41): CEP131 CLK4 DDHD1 DUSP12 GMEB1 HAGH HOXD13 HPCA HSP90AB1 IRAK2 KIF13A KIF1A LHPP LIPG MAP4K3 MAPK1 MKNK2 MSH2 MYO10 NAF1 NEK5 NFE2L3 NUFIP1 PAK5 PDCD5 PDK2 PRDM5 SCYL1 SHANK2 SLC43A3 SLC7A5 SOX2 SP4 TBX4 TEFM TIMP1 VAX2 VDR ZFP62 ZNF25 ZNF410
Column: 12864_2024_10508_MOESM4_ESM.xlsx-Sheet1-Unnamed_635

Genes (41): CFL1 CLP1 DDHD2 EARS2 HAND1 HBB HPCAL1 HSF1 ID2 ITK KIF13B KIF22 LIPA LIPH MAP4K4 MAPK10 MLH1 MSH3 MYO16 NAGA NEK6 NFIA NXT1 PAK6 PDE6D PDK3 PRKCB SHC3 SHPK SLC44A1 SLC7A7 SOX21 SP5 TBX5 TESC TNFSF11 VDR VEZF1 ZFP92 ZNF260 ZNF423
Column: 12864_2024_10508_MOESM4_ESM.xlsx-Sheet1-Unnamed_636

Genes (41): CFL2 CMAS DDR2 EGLN1 HBE1 HES2 HPCAL4 HSF5 ID3 ITM2B KIF14 KIF23 LIPC LIPI MAP4K5 MAPK15 MLKL MSH6 MYO19 NAMPT NEK7 NFIB OCRL PAN3 PDGFA PDK4 PRKN SHH SIK2 SLC44A3 SLC7A8 SOX3 SP6 TCF12 TFPI TNFSF13 VEZF1 VSX2 ZHX1 ZNF263 ZNF445
Column: 12864_2024_10508_MOESM4_ESM.xlsx-Sheet1-Unnamed_637

Genes (41): CHMP6 DCAF1 DDX1 EHMT2 HBQ1 HES3 HPGDS IL17F ITM2C JUNB KIF16B KIF24 LIPE LMTK2 MAPK1 MAPK3 MORC2 MTG1 MYO1A NAPEPLD NEK8 NFIC OPTN PANK1 PDGFC PDPK1 PROX1 SIPA1L1 SKP2 SLC44A5 SLC7A9 SOX30 SP7 TCF15 TGFA TNFSF13B VSX2 WBP2 ZHX2 ZNF277 ZNF483
Column: 12864_2024_10508_MOESM4_ESM.xlsx-Sheet1-Unnamed_638

Genes (41): CDKN2A CIB2 DDX10 DGKQ ENPEP HDAC1 HES7 HPRT1 IRAK1 ITPK1 KIF18A KIF27 KLF1 LIPG LONRF1 MAPK10 MAPK4 MRAS MTG2 MYO1B NAXE NEK9 NFIL3 NHERF1 PANK3 PDGFD PDXK PROX2 SLC45A1 SLC8A1 SOSTDC1 SOX5 SP9 TCF21 THG1L TNFSF4 WBP2 WIZ ZHX3 ZNF280C ZNF484
Column: 12864_2024_10508_MOESM4_ESM.xlsx-Sheet1-Unnamed_639

Genes (40): CIRSR DDX11 DMPK ERI2 HDAC2 HIF3A HPX IRAK3 ITPR1 KIF18B KIFC2 LIPH LONRF2 MAPK15 MAPK6 MSH2 MTHFD1 MYO1C NBL1 NFIX NIM1K PACRG PANK4 PDPK1 PEAK1 PRPF6 SLC45A2 SLC8A2 SLIT1 SOX6 SPDEF STK16 TCF23 TIAM1 TOM1L1 WIZ WT1 ZIC2 ZNF280D ZNF496
Column: 12864_2024_10508_MOESM4_ESM.xlsx-Sheet1-Unnamed_640

Genes (40): CLU DDX18 EFEMP1 ESRRA HDAC3 HNF4A HRG ITPR2 JCHAIN KIF19 KIFC3 LIPI LONRF3 MAPK3 MAPK7 MSH3 MTHFD1L MYO1D NCAM2 NFKB1 NLK PAK2 PAPOLA PDYN PFKFB1 PRRX1 SLC45A3 SLC8A3 SLIT2 SOX7 SPI1 STK25 TCF3 TIAM2 TOR1AIP1 WT1 XRCC6 ZIC3 ZNF281 ZNF510
Column: 12864_2024_10508_MOESM4_ESM.xlsx-Sheet1-Unnamed_641

Genes (40): CNGA4 DDX20 EPHA8 ETHE1 HDAC4 HOXA11 HSPE1 IYD KATNB1 KIF1B KRIT1 LIPM LPCAT1 MAPK4 MAPK8 MSH6 MTIF2 MYO1E NFKB2 NHERF4 NME1 NUCLEOLIN PAK3 PAPOLG PFKFB2 PRRX2 SLC45A4 SLC8B1 SLIT3 SOX9 SPIC STK38 TCF4 TIMP1 TOR1AIP2 XRCC6 XRN2 ZIC5 ZNF287 ZNF516
Column: 12864_2024_10508_MOESM4_ESM.xlsx-Sheet1-Unnamed_642

Genes (40): CNTF DDX21 ERN2 FEN1 HDAC5 HOXA4 HSPG2 JAK1 KIF1C KRT25 LIMA1 LMLN LPCAT2 MAPK6 MAPK9 MTG1 MTOR MYO1G NDC80 NFX1 NME2 PAPSS1 PARD6G PENK PFKFB3 PSMC3IP SLC46A1 SLC9A1 SMAD2 SP2 SREBF2 STK38L TCF7L1 TIMP2 TREM2 XRN2 YAP1 ZKSCAN5 ZNF317 ZNF518A
Column: 12864_2024_10508_MOESM4_ESM.xlsx-Sheet1-Unnamed_643

Genes (40): COCH DDX24 FGR FTMT HDAC6 HOXA7 IDE JAK2 KIF20A LIN7C LNPEP LPGAT1 MAFG MAPK7 MAPKAPK2 MTG2 MTPAP MYO1H NDE1 NFXL1 NME4 PAPSS2 PARK7 PFKFB4 PGF PTF1A SLC46A2 SLC9A2 SMAD3 SP3 ST18 TAOK2 TCF7L2 TMBIM6 TRH YAP1 YBX3 ZKSCAN7 ZNF335 ZNF518B
Column: 12864_2024_10508_MOESM4_ESM.xlsx-Sheet1-Unnamed_644

Genes (39): CORO1B DDX25 FKRP GALT HDAC7 HOXB3 IDH1 JAK3 KIF20B LLGL1 LRAT MAPK8 MARK1 MED8 MTHFD1 MUSK MYO3B NDEL1 NFYB NME6 PARN PARS2 PFKL PHACTR1 PTPN14 SLC46A3 SLC9A3 SMAD6 SP4 STAT1 TCFL5 TGFBR3L TNFAIP8 TRIO YBX3 YY1 ZNF140 ZNF33B ZNF521
Column: 12864_2024_10508_MOESM4_ESM.xlsx-Sheet1-Unnamed_645

Genes (39): CORO6 DDX31 FN3KRP GATA1 HDAC8 HOXB7 IDH2 KATNA1 KIF21A LMOD3 LRRK1 MAPK9 MARK2 MEIS3 MTHFD1L MYH1 MYO5A NDP NHEJ1 NME7 PARP1 PBK PFKM PHACTR2 PURA SLC48A1 SLC9A4 SMAD7 SP5 STAT3 TEAD1 TNFSF14 TNK1 TSC2 YY1 ZBTB10 ZNF146 ZNF366 ZNF536
Column: 12864_2024_10508_MOESM4_ESM.xlsx-Sheet1-Unnamed_646

Genes (39): CPEB1 DDX3X GALT GATAD1 HDAC9 HOXC10 IDH3G KATNAL1 KIF21B LRRC10 LRRK2 MAPKAPK2 MARK4 MEOX2 MTIF2 MYH11 MYO5B NECAB1 NHLH1 NMNAT1 PARP14 PC PFKP PHACTR3 PURB SLC4A1 SLC9A6 SMARCD3 SP6 STAT4 TEAD4 TOM1L1 TSHB TSSK1B ZBTB10 ZBTB11 ZNF148 ZNF367 ZNF554
Column: 12864_2024_10508_MOESM4_ESM.xlsx-Sheet1-Unnamed_647

Genes (40): CTSB DDX42 GDPGP1 HAMP HELZ HOXC13 IDO1 KATNAL2 KIF2A LRSAM1 LSP1 MAFG MARK1 MAST1 MNT MTOR MYH14 MYO5C NECTIN1 NHLH2 NMNAT3 PARP16 PCCA PGK1 PHACTR4 PXN SLC4A10 SLC9A7 SMO SP7 STAT5A TFAP2A TREM2 TSLP TSSK4 ZBTB11 ZBTB16 ZNF174 ZNF408 ZNF566
Column: 12864_2024_10508_MOESM4_ESM.xlsx-Sheet1-Unnamed_648

Genes (40): CX3CL1 DDX43 GRK1 HBZ HELZ2 HOXD11 IDO2 KCNAB1 KIF2B LYN MAEA MAP3K12 MARK2 MAST2 MTPAP MXD3 MYH15 MYO6 NECTIN3 NKRF NNT PAWR PDE10A PGK2 PI3 RALY SLC4A3 SLC9A9 SNX1 SP9 STAT5B TFAP2B TRIB1 TSSK6 USP6NL ZBTB16 ZBTB18 ZNF182 ZNF41 ZNF568
Column: 12864_2024_10508_MOESM4_ESM.xlsx-Sheet1-Unnamed_649

Genes (40): DDX47 DEPDC5 GSK3A HENMT1 HLTF HOXD13 IDS KCNMB3 KIF2C MAK MAP1A MAP3K5 MARK4 MAST3 MTRR MYH2 MYO7A NECTIN4 NEUROD4 NKX1-2 NOS1 PAX6 PDE2A PGS1 PIF1 RAP2C SLC4A5 SLC9B2 SNX17 SPDEF STOX1 TFAP2C TRIB2 ULK3 UTS2 ZBTB18 ZBTB2 ZNF189 ZNF410 ZNF572
Column: 12864_2024_10508_MOESM4_ESM.xlsx-Sheet1-Unnamed_650

Genes (40): DDX49 DERL3 GUK1 HEPH HNF4A HSF1 IFIH1 KDM1A KIF3A MALT1 MAP1LC3A MASP1 MASTL MNT MUSK MYH7 MYO7B NEFL NFAT5 NKX2-2 NOS2 PCCA PDE4B PHKG2 PIK3CA RARA SLC4A7 SLC9C1 SNX2 SPI1 STOX2 TFAP2D TRIO UTS2B WNK1 ZBTB2 ZBTB20 ZNF2 ZNF423 ZNF577
Column: 12864_2024_10508_MOESM4_ESM.xlsx-Sheet1-Unnamed_651

Genes (40): DDX50 DHX29 GYS1 HEPHL1 HSF5 IHH KAT7 KDM1B KIF3B LONP2 MAP2K2 MAPK8IP2 MASP2 MAT1A MXD3 MYH1 MYH7B MYO9A NEUROG1 NFYC NKX2-3 NPR1 PCF11 PDE4D PI4K2A PIK3R5 RARB SLC4A8 SLCO1A2 SNX4 SPIC SUB1 TFAP2E TSC2 VAV1 ZBTB20 ZBTB26 ZNF202 ZNF438 ZNF629
Column: 12864_2024_10508_MOESM4_ESM.xlsx-Sheet1-Unnamed_652

Genes (39): DDX52 DHX34 HERC2 HIPK4 IKZF4 JUNB KDM4A KDR KIF3C LRRK1 MAP2K3 MAPRE3 MAST1 MAT2A MYH11 MYH9 MYO9B NAALADL1 NFE2 NKX2-1 NKX2-4 NPR2 PCIF1 PDGFRA PI4K2B PINX1 RAX SLC50A1 SLCO1B3 SOCS2 SREBF2 SUZ12 TFCP2L1 VAV2 ZBTB26 ZBTB3 ZNF217 ZNF445 ZNF630
Column: 12864_2024_10508_MOESM4_ESM.xlsx-Sheet1-Unnamed_653

Genes (40): DDX53 DNAAF1 HGD HKDC1 IKZF5 KIF11 KIF4A KLF1 LCN2 LRRK2 MAP2K4 MARCKSL1 MAST2 MCCC1 MYH14 MYLK N4BP2 NADK2 NFE2L1 NKX2-5 NKX3-1 NRK PDE4D PDGFRB PIF1 PKIA RBAK SLC51A SLCO1C1 SOCS5 ST18 SYCP1 TFDP2 UBE2O VCP ZBTB3 ZBTB33 ZNF24 ZNF467 ZNF639
Column: 12864_2024_10508_MOESM4_ESM.xlsx-Sheet1-Unnamed_654

Genes (38): DDX54 ECM2 HHIP HTATIP2 IL1A KIF12 KIF5A LSG1 MAP2K5 MAST3 MCM2 MYH15 MYLK2 NADSYN1 NEUROD4 NFIL3 NKX2-6 NKX6-2 NSF PDE6D PDIK1L PIK3C2A PKIB RBBP8 SAXO6 SLC52A3 SLCO2A1 SPG21 STAT1 TAF1B TFE3 UBE2Z VEGFA ZBTB33 ZBTB34 ZNF25 ZNF483 ZNF641
Column: 12864_2024_10508_MOESM4_ESM.xlsx-Sheet1-Unnamed_655

Genes (38): DDX55 EIF2A HIF1AN HYKK ILKAP KIF13A KIF5B LYN MAP2K6 MASTL MCM3 MSRB1 MYH2 MYLK4 NARS2 NFKB1 NFYC NKX2-8 NR2E1 NT5C2 PDE8A PDK2 PIK3C2B PKIG RBPJ SLC5A12 SLCO2B1 SPP1 STAT3 TAF1C TFEB UCHL5 VEGFC ZBTB34 ZBTB37 ZNF260 ZNF484 ZNF644
Column: 12864_2024_10508_MOESM4_ESM.xlsx-Sheet1-Unnamed_656

Genes (38): DDX56 EIF5A HACL2 HMCN1 ILK KIF13B KIF5C MAK MAP3K1 MBTPS1 MCM4 MYBPC3 MYH7 MYO10 NAV2 NFS1 NKX3-2 NPAS1 NR2F1 NTRK1 PDGFRB PDK3 PIK3C2G PLCB1 RBPJL SLC5A2 SLCO3A1 SPRED1 STAT4 TAF2 TFEC UMODL1 VEGFD ZBTB37 ZBTB38 ZNF263 ZNF496 ZNF648
Column: 12864_2024_10508_MOESM4_ESM.xlsx-Sheet1-Unnamed_657

Genes (37): EIF5A2 HMCN2 IMPA1 IRAK1 KIF14 KIF6 MAOA MAP3K11 MBTPS2 MCM6 MYH7B MYL2 MYO16 NAV3 NIF3L1 NKX6-1 NR2F6 NTRK2 PDCD10 PDK4 PDPK1 PIK3C3 PLCE1 RBPMS RIGI SLC5A3 SLCO4A1 SPX STAT5A TAF4 TGIF1 VIP ZBTB38 ZBTB43 ZNF280C ZNF510 ZNF655
Column: 12864_2024_10508_MOESM4_ESM.xlsx-Sheet1-Unnamed_658

Genes (39): DDX59 EIF6 HMGCLL1 IMPDH1 IRAK1BP1 KIF16B KIF7 MAF1 MAOB MAP3K13 MCM8 MCPH1 MYH9 MYO19 MYO1F NAXD NHERF4 NKX6-3 NME1 NRL NTRK3 PDLIM4 PDPK1 PIK3CA PLEKHG1 RCOR2 SLC5A5 SLCO4C1 SQSTM1 STAT5B TAF7 THAP1 URI1 VPS9D1 ZBTB43 ZBTB46 ZNF280D ZNF516 ZNF664
Column: 12864_2024_10508_MOESM4_ESM.xlsx-Sheet1-Unnamed_659

Genes (39): DDX6 EMILIN1 HMOX2 ING1 IRAK3 KIF18A KIFC1 MAFG MAP2K2 MAP3K14 MCM9 MDM2 MYLK MYO1A NEK1 NF2 NLRP3 NMI NUAK1 OVOL1 PDXK PELP1 PEX11A PIK3CB PLEKHG3 REL SLC5A6 SLCO5A1 SRC STN1 TAF9 THRA USP14 WDR48 ZBTB46 ZBTB47 ZNF281 ZNF518A ZNF668
Column: 12864_2024_10508_MOESM4_ESM.xlsx-Sheet1-Unnamed_660

Genes (40): DDX60 EPCAM HNF4G ING2 IRAK4 KIF18B KIT LOX MAP2K3 MAP3K15 MCMDC2 MECOM MED8 MYLK2 MYO1B NEK10 NME8 NMNAT1 NOBOX NUAK2 PATZ1 PEAK1 PER1 PGLYRP3 PIK3CD PLEKHG5 RELA SLC5A7 SLCO6A1 SRPX2 STOX1 TAL1 THRAP3 USP6NL WNT1 ZBTB47 ZBTB49 ZNF287 ZNF518B ZNF683
Column: 12864_2024_10508_MOESM4_ESM.xlsx-Sheet1-Unnamed_661

Genes (40): DECR1 ERCC1 HPCA INPP1 ITPKA KIF19 KMO LOXL2 MAP2K4 MAP3K19 ME1 MEIS3 MELK MYLK4 MYO1C NEK11 NMRAL1 NOS3 NOSTRIN NUBP1 PEX19 PFKFB1 PHB2 PIK3CG PITX3 PLEKHG6 RERE SLC5A8 SNAP25 SSTR3 STOX2 TARDBP THRB VAV1 WNT10A ZBTB49 ZBTB5 ZNF292 ZNF521 ZNF711
Column: 12864_2024_10508_MOESM4_ESM.xlsx-Sheet1-Unnamed_662

Genes (40): DGKA ERCC8 HPCAL1 INSM1 ITPKB KIF1B KRAS MADD MAP2K5 MAP3K2 ME2 MEOX2 MEP1A MYO10 MYO1D NEK2 NOG NPAS2 NPHS1 NUBPL PEX5 PFKFB2 PIK3R4 PMCH PNPO RARG RFX2 SLC5A9 SPNS1 STAP1 SUB1 TBL1XR1 TIPARP VAV2 WNT11 ZBTB5 ZBTB6 ZNF317 ZNF536 ZNF713
Column: 12864_2024_10508_MOESM4_ESM.xlsx-Sheet1-Unnamed_663

Genes (40): DGKB ESPN HPCAL4 INSM2 KHK KIF1C KSR1 MAP2K6 MAP3K20 MELK MEP1B MGAT1 MNT MYO16 MYO1E NEK3 NOL12 NPAS3 NVL PACSIN1 PEX5L PFKFB3 PIKFYVE PNOC POLR2C RELB RFX3 SLC6A1 SPNS2 STAT1 SUZ12 TBPL1 TLX1 VCP WNT16 ZBTB6 ZBTB7A ZNF33B ZNF554 ZNF75D
Column: 12864_2024_10508_MOESM4_ESM.xlsx-Sheet1-Unnamed_664

Genes (39): DGKD HPGDS IQGAP1 KIF20A KSR2 LATS1 MAP3K1 MAP3K21 MERTK MIOX MXD3 MYO19 MYO1G NEK5 NOS2 NPAS4 OAS2 PDLIM2 PEX7 PFKFB4 PIM2 POMC PPCS RFX1 RFX5 SACK1H SLC6A11 SPNS3 STAT3 TAF1B TBX10 TLX2 VIL1 WNT2 ZBTB7A ZBTB7C ZNF341 ZNF566 ZNF770
Column: 12864_2024_10508_MOESM4_ESM.xlsx-Sheet1-Unnamed_665

Genes (39): DGKE FBL HPRT1 IREB2 KIF20B KTI12 LCK MAP3K11 MAP3K3 MET MMP12 MYO1A MYO1H NEK6 NEUROD4 NOTCH3 NPM1 OBSCN PDLIM4 PFKFB2 PFKL PIM3 POT1 PPP2R1A RFX6 RUVBL2 SLC6A12 STC1 STRA6 TAF1C TBX15 TLX3 VPS9D1 WNT2B ZBTB7C ZBTB8A ZNF366 ZNF567 ZNF771
Column: 12864_2024_10508_MOESM4_ESM.xlsx-Sheet1-Unnamed_666

Genes (40): DGKG FCER1G HPX ISCA2 KIF21A KYAT1 LIMK1 MAP3K13 MAP3K4 METAP1 MFHAS1 MMP14 MYO1B MYO3B NEK7 NFAT5 NPL NR0B1 OLA1 PFKL PFKM PFN2 PIP4K2A PPP1R12A PRKRA RFX7 SCRT1 SLC6A13 STC2 SV2A TAF2 TBX18 TP63 WDR48 WNT3 ZBTB8A ZC3H8 ZNF367 ZNF568 ZNF777
Column: 12864_2024_10508_MOESM4_ESM.xlsx-Sheet1-Unnamed_667

Genes (40): DGKH FGR HRG ISL1 KIF21B KYAT3 LONP2 MAP3K14 MAP3K7 METAP1D MFN1 MSRB1 MYO1C MYO5A NEK8 NFYC NPM1 NR1D1 ORC1 PFKM PFKP PFN3 PIP4K2B PPP1R12B QTRT1 RFX8 SLC6A14 SOX4 STRAP SV2B TAF4 TBX19 TP73 WDR81 WNT4 ZC3H8 ZEB1 ZNF408 ZNF572 ZNF782
Column: 12864_2024_10508_MOESM4_ESM.xlsx-Sheet1-Unnamed_668

Genes (41): DGKI FLNA HSPE1 ISL2 KIF2A KYNU LPAR4 MADD MAP3K15 MAP3K8 METAP2 MFN2 MYO1D MYO5B NAALADL1 NEK9 NKX2-1 NPR2 NR1D2 P2RX1 PGAM1 PGK1 PIP4K2C PLEKHM2 PPP1R14A RAG1 RFXANK SLC6A15 SP1 STYK1 SVOPL TAF7 TBX20 TRIM24 WDR91 WNT5A ZEB1 ZFAT ZNF41 ZNF577 ZNF79
Column: 12864_2024_10508_MOESM4_ESM.xlsx-Sheet1-Unnamed_669

Genes (41): DGKK FZD5 HSPG2 ITGA1 KIF2B LANCL1 LPL MAP2K1 MAP3K19 MAP3K9 MINK1 MYO1E MYO5C NANOS2 NIM1K NKX3-1 NPR3 NR1H2 NTMT2 P2RX3 PGK2 PGR PIP5K1A PLK1 PPP1R14B RCC1 RLF SLC6A17 SREBF1 SYK TAF9 TBPL1 TBX21 TRPS1 WDTC1 WNT5B ZFAT ZFHX2 ZNF410 ZNF583 ZNF792
Column: 12864_2024_10508_MOESM4_ESM.xlsx-Sheet1-Unnamed_670

Genes (41): DGKZ GMFG HTR1B ITGA11 KIF2C LARS2 LRRK1 MAP3K12 MAP3K2 MAP4K2 METTL21A MKKS MYO1G MYO6 NKIRAS1 NKX6-2 NQO2 NR1H4 NR1I3 P2RX4 PGS1 PHACTR1 PIP5K1B PPP1R14C PPP1R42 RNF40 RORA SLC6A18 STAT6 SYT1 TAL1 TBX22 TCIRG1 TWIST2 WFDC1 WNT6 ZFHX2 ZFHX3 ZNF423 ZNF629 ZNF81
Column: 12864_2024_10508_MOESM4_ESM.xlsx-Sheet1-Unnamed_671

Genes (39): DGUOK GNA11 HTR1D ITGA2 KIF3A LATS2 LRRK2 MAP3K20 MAP3K5 MAP4K3 METTL21C MKNK1 MYO1H MYO7A NKIRAS2 NR0B1 NR1I2 NR2E1 P2RX5 PHACTR3 PHKG2 PIP5K1C PPP1R14D PRUNE1 ROM1 RORB SLC6A19 SYTL2 TARDBP TBR1 TBX3 TIMM17B UBP1 WNT7A ZFHX3 ZFP1 ZNF438 ZNF630 ZNF84
Column: 12864_2024_10508_MOESM4_ESM.xlsx-Sheet1-Unnamed_672

Genes (40): DHH GNAT2 HTR1E ITGAD KIF3B LDLRAP1 LRTM1 MAP3K21 MAP3K6 MAP4K4 METTL22 MKNK2 MYO3B MYO7B NLK NR0B2 NR2C1 NR2F1 P2RX6 PHACTR4 PI4K2A PIP5KL1 PPP1R15B PSRC1 RORC RUVBL2 SLC6A2 SYTL3 TBL1XR1 TBX1 TBX4 TIMM22 UBTF WFDC2 WNT7B ZFP1 ZFP14 ZNF445 ZNF639 ZSCAN20
Column: 12864_2024_10508_MOESM4_ESM.xlsx-Sheet1-Unnamed_673

Genes (40): DHX15 GNAZ HTR1F ITGAE KIF3C LIG1 LSG1 MAP3K3 MAP4K1 MAP4K5 METTL8 MLH1 MYO5A MYO9A NME1 NR2C1 NR2C2 NR2F6 P2RX7 PHB1 PI4K2B PKDCC PPP1R16B PSTPIP2 RREB1 S100A6 SLC6A20 SYTL4 TBPL1 TBX2 TBX5 TMC1 UBTFL1 WFDC3 WNT8A ZFP14 ZFP37 ZNF467 ZNF641 ZSCAN29
Column: 12864_2024_10508_MOESM4_ESM.xlsx-Sheet1-Unnamed_674

Genes (41): ASCL4 DHX35 GP6 HTR2A ITGAL KIF4A LIG3 LTF MAP3K4 MAPK1 MAPK12 METTL9 MLKL MYO5B MYO9B NME2 NR2E3 NR2F2 NRL OTUD7B PAICS PHF6 PIF1 PKMYT1 PPP1R1A PXK RRP1B SIRT6 SLC6A3 SYTL5 TBX10 TBX6 TCF12 TMC2 UNCX WFDC8 WNT8B ZFP37 ZFP62 ZNF483 ZNF644
Column: 12864_2024_10508_MOESM4_ESM.xlsx-Sheet1-Unnamed_675

Genes (41): ATF2 DHX36 HMGN4 HTR2C ITGAM KIF5A LMTK2 LY96 MAP3K7 MAPK10 MAPK14 MEX3C MORC2 MYO5C N4BP2 NME4 NR2F2 NR3C1 OVOL1 P3H3 PAK2 PIAS1 PIK3C2A PKN2 PPP1R1C RAB11A RSF1 SLC39A13 SLC6A4 TAC1 TBX15 TCF15 TCF7 TMC3 USF3 WFIKKN2 WNT9A ZFP62 ZFP92 ZNF484 ZNF648
Column: 12864_2024_10508_MOESM4_ESM.xlsx-Sheet1-Unnamed_676

Genes (40): ATMIN DHX37 HSPD1 HTR3A ITGB1BP2 KIF5B LYN MAP3K8 MAPK15 MAPKAPK5 MGAT3 MRAS MYO6 NADSYN1 NME6 NR3C1 NR6A1 PAK3 PATZ1 PEX12 PIAS2 PIK3C2B PKN3 PPP1R2 RAB25 RUNX1 SLC4A11 SLC6A5 TAC4 TBX18 TCF21 TEAD3 TMC5 VAX1 WNT11 WNT9B ZFP92 ZIC2 ZNF496 ZNF652
Column: 12864_2024_10508_MOESM4_ESM.xlsx-Sheet1-Unnamed_677

Genes (39): ATOH7 DHX40 ICAM1 IDE ITGB2 KIF5C LYVE1 MAP3K9 MAPK3 MGAT5 MMD MSH2 MYO7A NARS2 NME7 NR3C2 NRF1 PAK4 PGLYRP1 PIAS4 PIK3C2G PITX3 PLK2 PPP1R3B RAB3A RUNX1T1 SLC51B SLC6A6 TAF4 TBX19 TCF23 TFAP4 TMC7 VAX2 WRNIP1 ZIC2 ZIC3 ZNF510 ZNF655
Column: 12864_2024_10508_MOESM4_ESM.xlsx-Sheet1-Unnamed_678

Genes (40): BCL6B CRIPTO DHX58 ICAM3 IDH1 ITK KIF6 MAG MAP4K2 MAPK4 MGAT5B MOCS3 MSH3 MYO7B NAV2 NMNAT1 NR4A2 NT5C2 PAK5 PGLYRP3 PICALM PIK3C3 PLK3 PPP1R8 RARG RGS14 RUNX2 SLC6A8 SNX6 TBX20 TCF3 THAP11 TMCO1 VDR XCL1 XIAP ZIC3 ZIC5 ZNF516 ZNF662
Column: 12864_2024_10508_MOESM4_ESM.xlsx-Sheet1-Unnamed_679

Genes (39): CC2D1A DHX8 IDH2 ITPK1 KIF7 MAK MAP4K3 MAPK6 MGRN1 MSH6 MVK MYO9A NAV3 NMNAT3 NR4A3 NTRK1 PAK6 PHC1 PICK1 PIK3CA PLXNA1 PPP2R2A RELB RUNX3 S100A6 SLC7A1 SLC9D1 SP1 TBX21 TCF4 TESPA1 TWIST1 VEZF1 YWHAB ZIC5 ZKSCAN5 ZNF518A ZNF664 ZP3
Column: 12864_2024_10508_MOESM4_ESM.xlsx-Sheet1-Unnamed_680

Genes (39): ADPRHL1 CDX2 DHX9 IDH3G IFNB1 ITSN1 KIFC1 MAP2K2 MAP4K4 MAPK7 MIB1 MTG1 MYO9B NADK2 NAXD NMUR2 NR5A1 NTSR1 PAN3 PHF5A PIH1D2 PIK3CB PLXNA2 PPP2R2B RFX1 RUVBL1 S100A8 SLC7A10 SREBF1 TBX22 TCF7L1 TG TMED10 USF2 VSX2 ZKSCAN5 ZKSCAN7 ZNF518B ZNF667
Column: 12864_2024_10508_MOESM4_ESM.xlsx-Sheet1-Unnamed_681

Genes (38): AGAP2 CEBPE DICER1 IDO1 ITSN2 KIT MAP2K3 MAP4K5 MAPK8 MIER1 MTG2 N4BP2 NEK1 NEK4 NPR1 NR5A2 NUDT16 PANK1 PIAS3 PIK3CD PIK3R1 PLXNA4 PPP2R2C RUVBL2 RXRA SAXO2 SLC7A11 ST3GAL2 TBX3 TCF7L2 TGFA TMEM144 WBP2 ZBTB1 ZKSCAN7 ZNF112 ZNF521 ZNF668
Column: 12864_2024_10508_MOESM4_ESM.xlsx-Sheet1-Unnamed_682

Genes (38): ALS2CL CREB3 DIDO1 IDO2 JADE2 KMO MAP2K4 MAPK1 MAPK8IP1 MINDY2 MTHFD1 NADSYN1 NEK10 NPR2 NR6A1 NRBP1 NUDT5 PANK3 PIK3CG PIM1 PIP5K1A PLXNB1 PPP2R5A RXRG SCRT1 SLC7A13 SNX6 STK25 TBX4 TCFL5 TGFB1I1 TMEM150C WIZ ZBTB14 ZNF112 ZNF140 ZNF536 ZNF683
Column: 12864_2024_10508_MOESM4_ESM.xlsx-Sheet1-Unnamed_683

Paper: PMC11167949 (part 16 of 24)
